Paper: PMC6357081
Source: Rummagene, which extracts columns of genes from supplementary tables. Genes are given as human symbols even where the study used another organism, and not in the table's order.

Column: cells-08-00026.nxml--Gene_Location
Genes (5): GBA1, LRRK2, PARK7, PINK1, SNCA
